Paper: PMC10716040
Source: Rummagene, which extracts columns of genes from supplementary tables. Genes are given as human symbols even where the study used another organism, and not in the table's order.

Column: 41372_2023_1820_MOESM1_ESM.docx-0-Serum_Biomarkers; 41372_2023_1820_MOESM1_ESM.docx-1-Serum_Biomarkers
Caption: Immune and growth-factor molecular testing was done using residual serum samples from second trimester (**1**)  Supplemental tables
Genes (39): CCL2, CCL3, CCL4, CCL5, CCL7, CD40LG, CXCL10, CXCL5, CXCL9, FLT1, FLT4, HGF, IFNB1, IFNG, IL10, IL13, IL15, IL17A, IL17F, IL1A, IL2, IL4, IL6, IL6R, IL7, KDR, KITLG, LIF, LTA, NGF, SERPINE1, TGFA, TGFB1, TNF, TNFRSF1A, TNFRSF1B, TNFRSF8, TNFSF10, VEGFA
